Paper: PMC5066258 (part 2 of 3)
Source: Rummagene, which extracts columns of genes from supplementary tables. Genes are given as human symbols even where the study used another organism, and not in the table's order.

Column: srep35224-s6.xls-Bf35-Unnamed_1
Caption: Dataset 5
Genes (2195): A2M AAGAB ABCA5 ABCB7 ABCD1 ABCD3 ABHD10 ABHD14A ABHD18 ABHD4 ABI3 ABL2 ABLIM1 ABLIM2 ACACA ACACB ACAD11 ACADM ACADSB ACAT1 ACBD3 ACBD6 ACE ACIN1 ACO1 ACOT8 ACOT9 ACOX2 ACP4 ACSF2 ACSL4 ACSM5 ACSS3 ACTA1 ACTN4 ACTR1B ACTR8 ACY1 ADAM33 ADAMTS10 ADAMTS20 ADAMTS9 ADAMTSL4 ADAR ADAT1 ADCK2 ADCY4 ADD3 ADGRA2 ADGRF5 ADGRL2 ADH5 ADHFE1 ADI1 ADIPOR2 ADNP ADPGK ADPRHL1 ADPRS ADSL AFDN AFF4 AFTPH AGAP3 AGFG1 AGK AGO1 AGO4 AGPAT1 AGTRAP AHCTF1 AHCY AHCYL1 AIDA AIF1 AIFM2 AK1 AKAP11 AKAP9 AKIP1 AKIRIN1 AKIRIN2 AKR1B1 AKT2 AKTIP ALCAM ALDH2 ALG12 ALG13 ALKBH3 ALKBH6 ALKBH7 ALKBH8 ALPK2 ALS2CL AMBRA1 AMOT AMPD1 AMT AMZ2 ANGEL1 ANK1 ANK2 ANK3 ANKRA2 ANKRD12 ANKRD13C ANKRD23 ANKRD40 ANKRD42 ANKS1A ANO10 ANO5 ANTKMT ANXA2 AP1B1 AP1G1 AP1G2 AP2A1 AP2A2 AP2B1 AP2M1 AP5M1 AP5Z1 APIP APLP2 APOE APOO APOOL APP AQP11 AQP7 ARAF ARAP1 ARAP3 ARCN1 ARF4 ARFIP1 ARHGAP12 ARHGAP21 ARHGEF10L ARHGEF11 ARHGEF12 ARHGEF2 ARHGEF28 ARHGEF6 ARID3A ARID4B ARID5A ARID5B ARIH2 ARK2N ARL1 ARL2BP ARL5B ARL6IP1 ARL6IP4 ARMC6 ARMCX2 ARMCX3 ARNT ARPC3 ARPP21 ARRB1 ARRDC3 ARSD ARSK ART3 ARVCF ASB11 ASB15 ASB4 ASH1L ASXL1 ATAD2 ATE1 ATF2 ATF4 ATF6B ATG13 ATG16L1 ATG4D ATG7 ATG9A ATM ATN1 ATP11C ATP1B4 ATP23 ATP2A1 ATP5F1B ATP5F1E ATP5MC1 ATP5ME ATP5MF ATP5PO ATP6V0A2 ATP6V0D1 ATP6V1C1 ATP6V1H ATP8B2 ATP9A ATP9B ATXN7L1 AXIN1 AZI2 AZIN1 B4GALNT2 B4GALT5 BAG1 BAG6 BAIAP2L2 BAP1 BAX BAZ1A BAZ2B BCAM BCAP31 BCAS4 BCAT2 BCCIP BCKDK BCL2L12 BCL2L13 BCL3 BCL7B BCL7C BCL9 BCLAF1 BCOR BEST3 BET1 BGN BIN1 BIRC2 BLOC1S5 BLTP1 BLTP3B BMAL2 BMP2K BMP5 BOLA3 BRD10 BRD2 BRD8 BRPF1 BSDC1 BTNL9 BTRC BUB3 BUD31 C15orf40 C19orf53 C1QA C1QC C1QTNF2 C1R C1orf21 C1orf35 C1orf50 C1orf54 C5orf22 C8orf33 CA13 CA3 CA9 CACNA1S CACNA2D1 CACNB1 CACNG6 CACYBP CADM1 CALD1 CALHM2 CALM1 CALML4 CALR CAMK1 CAMK2D CAMK2G CAMKK1 CAMKK2 CAMTA2 CAPN1 CAPRIN2 CAPZB CARM1 CASD1 CASP2 CASP6 CASQ1 CAST CASTOR1 CAT CATSPER2 CAV2 CBFA2T3 CBL CBX3 CCAR2 CCDC122 CCDC159 CCDC28A CCDC51 CCDC61 CCDC62 CCDC81 CCDC88A CCDC90B CCDC9B CCHCR1 CCNG2 CCNH CCNI CCNYL1 CCSER2 CCT3 CD151 CD247 CD300C CD300LG CD36 CD38 CD86 CDC16 CDC42 CDC42BPA CDC5L CDK10 CDK15 CDK9 CEBPZOS CEP135 CEP192 CEP295 CEP63 CEPT1 CERT1 CETN2 CFAP298 CFH CFI CHAC2 CHCHD10 CHCHD2 CHCHD3 CHD1 CHD2 CHD3 CHD4 CHD7 CHFR CHL1 CHLSN CHODL CHORDC1 CHPT1 CHRDL1 CHTOP CIB1 CIMIP4 CIPC CIRBP CKM CKMT2 CLASP2 CLCN1 CLCN3 CLDND1 CLEC2B CLIP2 CLK1 CLK3 CLPX CLUH CMAS CMBL CNKSR1 CNN2 CNNM2 CNNM4 CNOT1 CNOT2 CNOT3 CNOT7 CNTFR COASY COG4 COIL COL3A1 COL4A1 COL6A3 COMMD2 COMMD4 COMMD7 COMMD8 COMT COP1 COPG1 COPS3 COPS4 COPS5 COQ2 COQ6 COQ8A CORO1B COX15 COX5A COX5B COX6A2 COX6C COX7B COX7C CPEB2 CPEB4 CPED1 CPOX CPT1B CRAT CRBN CREB1 CREB3 CREBBP CREBRF CREG1 CRIM1 CRLF1 CRLS1 CRTC1 CRY2 CRYZ CSDE1 CSNK1A1 CSNK2B CSPP1 CSRNP1 CSRP2 CSTF2 CTH CTNND1 CTSA CTSK CTSS CTSZ CTTNBP2NL CUL5 CUTA CUTC CWF19L1 CXCL12 CXXC1 CXorf38 CYB561D1 CYB5R1 CYBRD1 CYRIB CYSTM1 CZIB DAAM1 DAB2 DAB2IP DALRD3 DAZAP1 DCAF17 DCAF7 DCN DCPS DCTN1 DCTN6 DCUN1D1 DCUN1D2 DCUN1D5 DDHD1 DDHD2 DDI2 DDR1 DDX17 DDX31 DDX3X DDX55 DDX59 DDX6 DEAF1 DECR1 DECR2 DEDD DEDD2 DENND5A DESI2 DFFA DGKE DGKZ DGUOK DHRS1 DHRS3 DHRS7 DHRS7C DHX32 DHX40 DIAPH1 DIP2B DLG1 DLG4 DLG5 DLST DMAC2L DMD DMTF1 DMTN DMXL1 DNAAF11 DNAJB12 DNAJB2 DNAJC10 DNAJC14 DNAJC15 DNAJC19 DNAJC7 DNM1 DNTTIP1 DOCK11 DONSON DOP1A DPCD DPF2 DPH3 DPM1 DPY19L4 DPY30 DPYSL2 DRG1 DROSHA DST DTD1 DTNBP1 DUS4L DUSP10 DUSP11 DUSP19 DUSP3 DYNC1I2 DYNLRB1 DYSF E2F6 EAPP EBAG9 ECD ECHDC2 ECHDC3 ECHS1 ECI1 ECPAS ECSIT EDEM1 EDRF1 EEF1A1 EEF1B2 EEF1G EFCAB14 EFEMP1 EFEMP2 EFNA1 EFS EGF EGFL7 EGLN1 EGLN2 EHBP1 EIF2A EIF2AK1 EIF2AK2 EIF2B1 EIF2D EIF3E EIF3I EIF4A2 EIF4ENIF1 EIF4G1 EIF4G2 EIF4G3 EIF4H EIPR1 ELAC2 ELF1 ELL2 ELMOD3 ELOVL7 ELP2 EMC1 EMC2 EMC3 EMC9 EMID1 EML3 EML4 EMSY ENO3 ENPP2 ENTPD1 EP400 EPB41L1 EPC1 EPHX2 EPM2A EPS15 EPS15L1 ERCC8 ERF ERGIC2 ERI3 ERLEC1 ERLIN1 ERMARD ERP29 ERP44 ESD ESYT2 ETFA ETFB ETFDH EVI5L EWSR1 EXOC1 EXOC4 EXOC7 EXOSC2 EXOSC9 EXT1 EXTL1 EYA3 F8 FAAH FADS1 FAM114A2 FAM133B FAM13B FAM149A FAM162A FAM174C FAM178B FAM185A FAM193B FAM199X FAM219B FAM3A FAM3C FAM53B FAM8A1 FAM91A1 FAN1 FAP FAR1 FAR2 FARSA FASN FASTKD3 FBLN1 FBP2 FBXL3 FBXL5 FBXO32 FBXW11 FBXW4 FCER1G FCGRT FCN2 FDX2 FES FEZ2 FGD2 FH FHIP2A FHIP2B FHOD1 FIBP FIP1L1 FKBP2 FKBP4 FKBP7 FLAD1 FLNB FLNC FLOT1 FLOT2 FMO1 FMO4 FMR1 FN1 FNBP1 FOLH1 FOXN2 FOXN3 FOXRED1 FRY FSD1L FUBP1 FUBP3 FURIN FUS FXN FXR1 FYCO1 FYN G3BP2 G6PC3 GAB1 GABARAPL2 GABBR1 GADD45B GADD45G GALC GALK2 GALNT11 GALNT15 GALT GAMT GANAB GANC GAPDH GAPVD1 GAS2L1 GATAD1 GATAD2A GBA2 GBP6 GCC2 GCLC GCLM GDE1 GEMIN8 GET4 GFM1 GFM2 GFPT1 GGCX GGTA1 GHR GINS3 GKAP1 GLI4 GLMN GLMP GLT8D1 GLT8D2 GLYR1 GMDS GNA14 GNAS GNB1L GNG10 GNL3 GNPDA2 GNPNAT1 GOLGA4 GOLGB1 GOLIM4 GOLPH3L GOSR1 GOT1 GPALPP1 GPANK1 GPATCH2L GPD1 GPKOW GPM6B GPN3 GPR137 GPR180 GPR34 GPRASP2 GPS2 GPX8 GRAMD1A GRB10 GRK2 GRK4 GSDMD GSE1 GSK3B GSTK1 GSTZ1 GTF2A2 GTF2B GTF2F1 GTF2H1 GTF2H3 GTF2I GTF3A GTPBP1 GTPBP10 GUCD1 GUF1 GYG1 GYS1 H2AZ1 H3-3B HACD4 HADH HADHA HAGHL HAT1 HAUS1 HAUS2 HBS1L HCFC1 HCFC1R1 HDAC6 HDAC7 HDAC9 HDDC2 HDDC3 HEATR5A HEBP2 HECTD1 HELZ HEMK1 HHATL HID1 HIF1A HINFP HINT3 HIP1R HIPK3 HIVEP1 HMCN2 HNMT HNRNPC HNRNPD HNRNPH1 HNRNPH3 HNRNPK HNRNPLL HNRNPM HNRNPU HOMER2 HP1BP3 HPS4 HSD17B1 HSD17B10 HSD17B4 HSD17B7 HSD17B8 HSD3B7 HSDL1 HSDL2 HSF2 HSF4 HSP90AB1 HSPB8 HSPBAP1 HSPH1 HTRA4 HUWE1 HYCC1 HYOU1 IAH1 IDH3A IFFO1 IFI44 IFT20 IFT25 IFT52 IFT80 IGDCC4 IGF1 IGFBP7 IKBKG IL11RA IL13RA2 IL15 IL15RA IL17RA IL17RC IL18 IL18BP IL33 IL6ST ILF3 IMMP1L IMMT INIP INPP4A INPP5B INPP5F INSIG1 INTS13 INTS14 INTS6L IPO4 IPO7 IQCB1 IQCE IQSEC1 IRAG1 IRF1 IRF2 IRF9 ISCA1 ITCH ITGAV ITGB1 ITGB8 ITIH1 ITIH3 ITM2B IVD JAG1 JAG2 JAK2 JPT1 JTB KANSL1L KANSL2 KAT2B KAT5 KAT7 KAT8 KATNIP KBTBD12 KCNN1 KCNQ5 KCNT1 KCP KCTD9 KDM1A KDM3A KDM3B KDM5B KDM5C KDM6A KDSR KGD4 KHK KIAA0232 KIAA0513 KIAA1191 KIAA1217 KIAA1671 KIDINS220 KIF13B KIF1B KIF1C KIF21A KIFAP3 KIRREL1 KLF4 KLHDC2 KLHDC3 KLHL2 KLHL29 KMT2B KMT2E KRAS KSR1 KTN1 KXD1 KYAT3 L2HGDH LACTB LACTB2 LAD1 LAMP2 LAMTOR2 LAMTOR3 LAMTOR4 LANCL2 LARP4 LARP4B LAS1L LAYN LCLAT1 LDAH LDB1 LDB3 LDHA LDHD LDLRAD4 LEMD2 LETM1 LGALS8 LGI4 LHPP LIFR LIMK2 LIN54 LINS1 LIX1L LMCD1 LMF2 LONRF3 LPCAT4 LPGAT1 LRCH3 LRP12 LRRC14 LRRC20 LRRC28 LRRC36 LRRFIP2 LSG1 LSM1 LSM14A LSM6 LTA4H LTBP2 LTO1 LY9 LYRM1 LZIC LZTS2 M6PR MACF1 MACROD1 MACROH2A1 MAF1 MAGED2 MAGI1 MAGIX MAK16 MAMSTR MAN2A1 MAN2A2 MAN2C1 MANEA MAOA MAP1LC3B MAP2K2 MAP2K7 MAP3K14 MAP3K8 MAP4 MAPDA MAPK9 MAPRE1 MAPT MATN2 MAVS MAX MAZ MBD1 MBD2 MBD3 MBIP MBNL1 MBTD1 MCAM MCOLN1 MCRIP2 MDFIC MDM4 MECOM MED1 MED12 MED13 MED14 MED16 MED25 MED28 MED31 MEF2A MEF2C MEF2D MEGF8 MEMO1 MET METAP1D METAP2 METTL17 METTL21A METTL5 METTL8 MFF MFGE8 MFN2 MFSD1 MFSD11 MFSD8 MGLL MGMT MGRN1 MIB2 MICOS10 MICOS13 MICU1 MICU3 MIEN1 MIER1 MIF4GD MIGA1 MINDY1 MINK1 MIOS MITD1 MKNK1 MKRN1 MLF1 MLLT1 MLLT10 MLX MMADHC MMGT1 MMP14 MMP19 MMUT MOB1B MOB4 MOCS2 MON1A MON2 MORF4L1 MORF4L2 MOSPD1 MOSPD2 MOSPD3 MPC2 MPDZ MPHOSPH9 MPND MPV17L2 MPZL1 MROH1 MRPL15 MRPL17 MRPL18 MRPL19 MRPL20 MRPL38 MRPL48 MRPL52 MRPL55 MRPL9 MRPS11 MRPS15 MRPS24 MRPS28 MRRF MRS2 MSL1 MSL3 MSMB MSMO1 MSN MSRB2 MSRB3 MSS51 MTCH2 MTCP1 MTDH MTERF3 MTIF2 MTMR1 MTMR10 MTMR11 MTMR2 MTMR3 MTNAP1 MTOR MTX2 MVP MXD4 MYBPC1 MYCBP2 MYG1 MYH2 MYH7 MYL1 MYL11 MYL6 MYNN MYO1E MYO9A MYOC MYOM1 MYOT MYOZ1 MYPN N4BP2 NAA10 NAA16 NAA50 NAAA NACA NADK2 NAF1 NAGK NAP1L1 NAP1L4 NAPA NARF NARS1 NASP NAT9 NAXD NAXE NBN NBR1 NCAM1 NCAPH2 NCOA1 NCOA2 NCOA3 NCOA4 NCOA7 NCSTN NDFIP2 NDRG3 NDUFA12 NDUFA13 NDUFA8 NDUFB3 NDUFB6 NDUFB8 NDUFB9 NDUFC2 NDUFS1 NDUFS4 NDUFS7 NDUFV2 NECAP2 NEDD4 NEDD8 NEK1 NEK9 NELFCD NELFE NEMF NEURL1 NEXN NF1 NFAT5 NFATC1 NFATC2 NFATC4 NFE2L1 NFE2L2 NFE2L3 NFIB NFKBIA NFKBIL1 NFYC NGLY1 NHERF1 NHERF2 NHP2 NIT1 NKIRAS1 NKTR NMD3 NME2 NME6 NMRK1 NMRK2 NNAT NOB1 NOC3L NOCT NOP16 NOSIP NOX4 NOXO1 NPC2 NPHP1 NPR2 NPRL3 NR1D2 NR1H2 NR1H3 NR2C1 NR2F2 NRAP NRAS NRBF2 NRG4 NRP1 NRSN1 NSD1 NSDHL NSFL1C NSMCE4A NSRP1 NSUN2 NT5C2 NTHL1 NTMT2 NTN4 NUCKS1 NUDT13 NUDT17 NUDT2 NUDT22 NUDT4 NUMBL NUP153 NUP98 NXT2 OAT OBSL1 OCIAD1 OCRL ODR4 OGA OGT OLFM1 OPA1 OPTN ORC3 ORC4 ORMDL1 OSBPL11 OSBPL1A OSBPL6 OSGEP OSGEPL1 OSTF1 OTULIN OXA1L OXCT1 P2RX6 P3H3 P4HA2 PAAF1 PABIR2 PABPC4 PACSIN2 PAIP1 PAIP2 PAIP2B PAK1 PALM PAM PAN3 PAPLN PAPOLA PAQR3 PAQR6 PARD3 PARK7 PARP10 PARP6 PATL1 PBDC1 PBLD PBX1 PBX3 PCBP2 PCBP4 PCCB PCDH17 PCIF1 PCOLCE PDCD2 PDCD4 PDE4DIP PDE7B PDGFA PDGFRA PDHX PDK4 PDLIM3 PDLIM4 PDPN PDS5A PDZD11 PEAK1 PEAR1 PEBP4 PECAM1 PEDS1 PEMT PER1 PET100 PEX11A PEX11B PEX13 PEX14 PEX19 PEX5 PFKFB1 PFKL PGAM2 PGD PGF PGGT1B PGK1 PGLS PGM2L1 PGRMC1 PHACTR4 PHB2 PHC3 PHF1 PHF12 PHF14 PHF20L1 PHKB PHKG1 PHLDB2 PHOSPHO2 PHPT1 PHRF1 PHTF1 PHYH PI16 PI4KA PICALM PIGU PIGX PIK3C2B PIKFYVE PIR PITPNB PITPNM2 PJA2 PKD1 PKIA PKN1 PKN2 PLA1A PLA2G12A PLAA PLAAT1 PLAAT3 PLAC8 PLCB4 PLCD1 PLEKHA3 PLEKHA5 PLEKHG3 PLEKHH3 PLEKHJ1 PLEKHM2 PLEKHO1 PLOD2 PLP1 PLPP1 PLS3 PLSCR4 PLXND1 PMF1 PMS1 PMS2 PNKP PNPLA2 PNPLA4 PNPLA6 POLDIP3 POLE3 POLG POLR2I POLR3F PON2 POSTN PPARD PPFIBP1 PPHLN1 PPIP5K1 PPME1 PPP1R12A PPP1R14A PPP1R14C PPP1R1B PPP1R3F PPP1R8 PPP2R1B PPP2R5C PPP2R5D PPP3CA PPP3CB PPP4R3A PPP4R3B PPP6C PPP6R1 PPP6R2 PPP6R3 PPT2 PQBP1 PRADC1 PRDX2 PRDX4 PRDX6 PRELID3B PREPL PRIMA1 PRKAA2 PRKAB2 PRKAG1 PRKAG3 PRKD3 PRMT5 PRMT9 PRRC2A PRRC2B PRRC2C PRRG1 PRRG2 PRX PRXL2B PSAP PSMA2 PSMA3 PSMA6 PSMB1 PSMB4 PSMB7 PSMC5 PSMD11 PSMD14 PSMD2 PSMD4 PSME4 PSPC1 PSPH PTBP1 PTBP3 PTCD2 PTDSS1 PTEN PTGES3 PTGIS PTK2B PTOV1 PTP4A2 PTPA PTPN11 PTPN13 PTPN21 PTPRG PTPRM PTS PUM2 PVALB PXDC1 PYGM QSER1 QTGAL R3HDM1 R3HDM4 RAB11B RAB14 RAB1B RAB22A RAB23 RAB35 RAB4A RAB5C RAB9A RABAC1 RABEP1 RABGAP1 RABGGTB RAD23B RAD9A RAD9B RALY RAMAC RANBP3 RANGRF RAPGEF1 RAPGEF2 RAVER2 RBBP6 RBBP7 RBL1 RBM10 RBM17 RBM19 RBM26 RBM33 RBM39 RBM41 RBM5 RBMS2 RBMX RBPJ RC3H1 RCAN1 RCBTB2 RCC1L RCOR3 RCSD1 REPS1 RESF1 RETREG1 RETREG3 RETSAT REX1BD RFESD RFFL RFK RFX1 RFX2 RFXANK RFXAP RGP1 RGS10 RGS12 RGS3 RGS5 RHBDL1 RHEB RHOBTB3 RHOF RHOJ RHOQ RIC8B RIDA RIOK3 RIPK1 RLIG1 RMDN1 RMP64 RNASEH2C RNF111 RNF121 RNF125 RNF130 RNF14 RNF149 RNF150 RNF167 RNF185 RNF19A RNF19B RNF214 RNPEPL1 RNPS1 ROBO4 RPAP1 RPAP2 RPL13 RPL13A RPL22 RPL23 RPL24 RPL26 RPL30 RPL34 RPL37 RPL5 RPL6 RPL9 RPP14 RPRD1B RPS16 RPS17 RPS18 RPS20 RPS27A RPS28 RPS3A RPS4X RPS6KA2 RPS6KA3 RPS6KA4 RPS6KB1 RPS6KB2 RPS6KC1 RPS8 RPS9 RPUSD3 RRAGC RRAS RRP8 RRP9 RTF2 RTRAF RUBCN RUFY2 RUNDC3B RUSC2 RXRB RYR1 S100A10 S100A14 S100A16 SAAL1 SAFB2 SAMD4A SAMD8 SAP18 SAP30BP SAR1B SARNP SART3 SAT1 SAT2 SBF1 SBNO1 SCAF1 SCAF11 SCAF8 SCAP SCARB1 SCARB2 SCLT1 SCLY SCO2 SCYL1 SDHB SEC11C SEC22A SEC22C SEC24A SEC24B SEC31A SEC31B SEC61A2 SEC62 SEC63 SECISBP2L SEMA3F SEMA3G SEMA4A SEMA4D SEMA6C SEMA6D SENP6 SENP7 SEPTIN11 SEPTIN4 SEPTIN5 SEPTIN6 SEPTIN7 SETD2 SF1 SFSWAP SGCA SGMS2 SGPP1 SH2B2 SH3BGR SH3BP5 SH3KBP1 SHARPIN SHC1 SIDT2 SIK3 SIN3A SIRT1 SIRT3 SIRT4 SKIC2 SLC12A2 SLC15A4 SLC16A7 SLC19A1 SLC22A23 SLC25A14 SLC25A16 SLC25A17 SLC25A20 SLC25A28 SLC25A34 SLC25A36 SLC25A38 SLC25A39 SLC29A1 SLC2A8 SLC33A2 SLC35A2 SLC35B3 SLC35F5 SLC37A4 SLC38A10 SLC38A3 SLC39A11 SLC39A13 SLC39A3 SLC41A1 SLC43A2 SLC4A7 SLC50A1 SLC7A7 SLC8A3 SLPI SMAD4 SMAP1 SMARCA4 SMARCD1 SMC4 SMG5 SMG7 SMIM11 SMN1 SMPD2 SMPD4 SMPDL3A SMPX SMTN SMTNL2 SMYD2 SMYD5 SNAPC3 SNAPIN SNF8 SNRK SNRPA1 SNRPE SNTA1 SNU13 SNX11 SNX14 SNX17 SNX25 SOCS7 SORBS2 SOS2 SPARCL1 SPAST SPATA24 SPATA6 SPATS2L SPEG SPHK1 SPI1 SPNS2 SPTAN1 SQOR SQSTM1 SRI SRP72 SRP9 SRPK1 SRPK2 SRRM2 SRRT SRSF10 SRSF11 SRSF7 SS18 SSBP2 SSH1 SSH2 SSR2 SSR4 ST13 ST3GAL4 ST6GALNAC2 ST6GALNAC6 ST7L STAB1 STAC3 STAG2 STARD3 STARD3NL STING1 STK11 STK16 STK38 STRBP STT3A STT3B STUB1 STX16 STX17 SUCLG1 SULT1C4 SUMF1 SUN2 SUPV3L1 SUZ12 SVEP1 SVIL SWI5 SYAP1 SYDE2 SYNE2 SYNPO2L SYNRG SYTL2 TACC2 TAF1A TAF9B TAGLN TAMALIN TANGO2 TARBP1 TARBP2 TARS2 TASOR2 TATDN3 TBC1D10B TBC1D17 TBC1D7 TBC1D9B TBCCD1 TBX3 TCEA1 TCF4 TCF7L2 TCTN3 TDP2 TDRD7 TEAD4 TEK TELO2 TERF1 TERF2 TESK1 TET2 TEX2 TEX9 TFB1M TFDP2 TFE3 TFEB TFRC TGFBR1 THAP5 THAP7 THBS3 THNSL2 THOC1 THOC7 THRA THRAP3 THRB THSD1 TIMM17B TIMM9 TLE4 TLK2 TM2D3 TM6SF1 TMA16 TMCO1 TMCO6 TMEM106A TMEM126A TMEM126B TMEM129 TMEM131 TMEM134 TMEM141 TMEM143 TMEM161B TMEM168 TMEM176B TMEM182 TMEM184A TMEM185A TMEM204 TMEM205 TMEM208 TMEM214 TMEM220 TMEM222 TMEM230 TMEM245 TMEM259 TMEM260 TMEM33 TMEM38A TMEM44 TMEM50A TMEM54 TMEM63A TMEM63B TMF1 TMOD4 TMSB4X TNFRSF11A TNFRSF12A TNFRSF1A TNIP1 TNNC1 TNNT1 TNPO1 TNPO2 TNPO3 TNS3 TOGARAM1 TOMM22 TOMM40 TOMM40L TOP2B TOP3B TOR1B TOX4 TP53I13 TPM3 TPPP3 TPRKB TRABD TRAF3IP2 TRAM1 TRAPPC1 TRAPPC11 TRAPPC13 TRAPPC14 TRAPPC4 TRAPPC6B TRAPPC9 TRDN TRIM23 TRIM55 TRIP12 TRIP6 TRMT2A TRNAU1AP TRPM7 TRPT1 TRRAP TSC2 TSC22D2 TSG101 TSHR TSN TSPAN17 TSTD2 TTBK2 TTC1 TTC17 TTC28 TTC3 TTC31 TTC38 TTC4 TTI2 TTL TTYH2 TTYH3 TUT4 TUT7 TWF1 TXLNB TXN2 TXNDC15 TXNIP TXNL1 TXNRD3 U2AF1 U2SURP UACA UAP1 UBA1 UBA2 UBA3 UBA6 UBA7 UBALD2 UBAP1 UBE2D4 UBE2G1 UBE2J1 UBE2J2 UBE2K UBE2L3 UBE2L6 UBE2Q2 UBE2V1 UBE2V2 UBE3A UBE3C UBLCP1 UBP1 UBQLN1 UBQLN4 UBR5 UBXN2A UBXN6 UBXN8 UCK1 UFC1 UFSP2 ULK1 ULK2 ULK3 UNC119B UNC45B UNK UQCRC1 UROS USF2 USHBP1 USO1 USP11 USP16 USP2 USP20 USP24 USP25 USP28 USP36 USP37 USP4 USP7 UVRAG UXT VAMP4 VAPB VARS2 VBP1 VCAN VCF1 VDAC1 VEGFA VIM VIT VKORC1L1 VLDLR VPS13D VPS26A VPS26C VPS29 VPS36 VRK2 WAC WASHC4 WBP1 WBP2 WDFY3 WDR13 WDR20 WDR31 WDR45 WDR5 WDR55 WDR7 WHR1 WIPI1 WIPI2 WIZ WNK1 WNT4 WRAP73 WSB1 WSB2 WSCD1 WWP1 XIRP2 XPA XPNPEP1 XPO1 XPO6 XRCC6 XRN1 XRN2 YAP1 YBX3 YEATS2 YIF1A YIPF1 YIPF2 YIPF7 YME1L1 ZBTB10 ZBTB44 ZBTB47 ZBTB8A ZC3H11A ZC3H14 ZC3H4 ZC3H7A ZCCHC10 ZCCHC14 ZDHHC1 ZDHHC12 ZDHHC2 ZDHHC3 ZDHHC5 ZDHHC9 ZEB1 ZFAND1 ZFAND2A ZFAND2B ZFAND6 ZFP14 ZFP2 ZFR ZFY ZMYM2 ZMYM4 ZNF106 ZNF133 ZNF143 ZNF212 ZNF239 ZNF280C ZNF292 ZNF362 ZNF384 ZNF385A ZNF410 ZNF451 ZNF496 ZNF511 ZNF609 ZNF655 ZNF662 ZNF75D ZNF839 ZPR1 ZRANB1 ZXDC

Column: srep35224-s6.xls-Sol35-Unnamed_1
Caption: Dataset 5
Genes (1824): AAGAB AAK1 ABCA5 ABCC1 ABCD1 ABHD14A ABHD17A ABHD18 ABHD5 ABI3 ABLIM1 ABLIM2 ABLIM3 ACAA1 ACACB ACADM ACADVL ACAT1 ACBD3 ACBD6 ACIN1 ACOT8 ACOX2 ACP4 ACSL1 ACSL4 ACSM5 ACSS1 ACSS3 ACTA1 ACTN1 ACTN2 ACTN4 ACTR1B ADAM33 ADAMTS20 ADAMTS9 ADCK2 ADCY2 ADCY4 ADD3 ADGRF5 ADGRL2 ADH5 ADPRHL1 ADPRS ADSL ADSS1 AEBP2 AFAP1L1 AFDN AFF4 AGO1 AHCYL1 AHI1 AIDA AIF1 AIFM2 AK1 AK2 AKAP11 AKAP9 AKIP1 AKIRIN1 AKT1S1 AKT2 ALCAM ALDH1A2 ALDH2 ALG12 ALG13 ALKBH6 ALKBH7 ALKBH8 AMBRA1 AMOT AMOTL1 AMPD1 AMZ2 ANK1 ANK2 ANK3 ANKIB1 ANKRA2 ANKRD1 ANKRD12 ANKRD23 ANKRD28 ANO5 ANXA2 AP1AR AP1B1 AP2A1 AP2A2 AP2M1 AP5Z1 APBB2 APC APIP APLP2 APOA1 APOOL APP AQP7 ARAP3 ARCN1 ARF4 ARFGEF1 ARHGAP12 ARHGAP21 ARHGEF10L ARHGEF12 ARHGEF2 ARHGEF40 ARHGEF6 ARID4B ARID5A ARIH2 ARK2N ARL1 ARL2BP ARL5A ARL5B ARL6IP6 ARMC6 ARMCX3 ARMCX6 ARPC1A ARPP21 ARRB1 ARRDC3 ARSD ARSK ART3 ARV1 ARVCF ASB1 ASB11 ASB15 ASB2 ASB4 ASB9 ATF2 ATF6B ATG10 ATG13 ATG4D ATG9A ATIC ATL2 ATP11C ATP1B4 ATP2A1 ATP5F1B ATP5MC1 ATP5ME ATP5MF ATP5PO ATP6V1A ATP6V1H ATP9B ATRN AXIN1 AZI2 BACH2 BAG1 BAG3 BAG6 BAIAP2L2 BAP1 BAX BAZ2B BCAM BCAP31 BCAT2 BCCIP BCL2L12 BCL2L13 BCL3 BCL7B BCL7C BCLAF1 BCOR BCS1L BEST3 BET1 BET1L BIN1 BIRC6 BLOC1S2 BLTP1 BLTP2 BNIP3L BOLA3 BPHL BRD10 BRD2 BRD8 BRF2 BRIX1 BRMS1 BRPF1 BSDC1 BTBD7 BTC BTRC BUD31 C11orf58 C15orf40 C18orf54 C1QC C1QTNF2 C1orf21 C1orf35 C1orf50 C1orf54 C21orf91 C2CD2 C9orf72 CA3 CA9 CACNA1S CACNB1 CACNG6 CADM1 CALD1 CALHM2 CALM1 CALML4 CALR CAMK1 CAMK2D CAMK2G CAMKK2 CAMTA2 CAPN7 CAPZB CARM1 CARNMT1 CASP6 CASQ1 CAST CASTOR1 CBFA2T3 CCDC122 CCDC159 CCDC28A CCDC51 CCDC61 CCDC62 CCDC9B CCL5 CCNDBP1 CCNG1 CCNI CCNJ CCNY CCNYL1 CCSER2 CD164 CD247 CD300LG CD34 CD36 CD40 CD86 CDAN1 CDC27 CDC42 CDC42BPA CDCA7L CDIP1 CDK10 CDK16 CDK2 CDKAL1 CDKN3 CEP120 CEP192 CEP295 CEP63 CEP70 CEP85 CERT1 CETN2 CFAP298 CFI CFL1 CHAC2 CHCHD10 CHCHD3 CHD1 CHD2 CHD3 CHD4 CHD8 CHID1 CHLSN CHODL CHRDL1 CHTOP CIAO2B CIAPIN1 CIB1 CILP CKMT2 CLIC5 CLIP1 CLIP2 CLK1 CLK2 CLK4 CLPX CMBL CNKSR1 CNKSR2 CNNM4 CNOT1 CNOT7 CNTFR COG4 COG8 COIL COL6A2 COL6A3 COMMD10 COMMD7 COPB2 COPG2 COPS3 COPS4 COQ2 COQ6 COQ9 COX17 COX5A COX5B COX6A2 COX6C COX7B CPEB2 CPEB4 CPNE1 CPSF7 CPT1B CRAMP1 CRAT CRBN CREB1 CREB3 CRIM1 CRLF1 CRLS1 CRYZ CSDE1 CSGALNACT2 CSNK1E CSNK2B CSPP1 CSRNP1 CSTF1 CTNNAL1 CTNND1 CUL4A CUL5 CUTA CXCL12 CXorf38 CYB561D1 CYB5R1 CYP2A6 CYRIB CYSTM1 CZIB DAB2 DAB2IP DALRD3 DAZAP1 DBNL DCAF15 DCAF7 DCP1A DCTN1 DCUN1D1 DCUN1D2 DCUN1D5 DDHD1 DDHD2 DDI2 DDR1 DDX17 DDX52 DDX55 DDX59 DECR1 DEDD DEDD2 DEK DENND10 DENND2B DEPTOR DES DESI2 DFFA DGCR2 DGUOK DHRS1 DHRS4 DHRS7 DHRS7C DHX32 DHX36 DIAPH1 DIP2B DLG1 DLST DMAC2L DMD DMTF1 DMTN DNAJA1 DNAJB2 DNAJC10 DNAJC14 DNAJC15 DNAJC19 DNAJC7 DNASE2 DNM1 DNM2 DNTTIP2 DOHH DOK5 DOP1A DPCD DPF2 DPM1 DPY19L3 DPY30 DROSHA DST DTWD1 DTX1 DUSP10 DUSP11 DUSP19 DUSP3 DVL1 DYNC1I2 DYNLRB1 DYRK1B DYSF E2F6 EBAG9 ECD ECHS1 ECPAS ECSIT EEF1B2 EEF1G EEIG2 EFCAB14 EFEMP2 EFNA1 EFS EGF EGFL7 EGLN1 EGLN2 EHBP1 EIF2A EIF2AK2 EIF2B1 EIF2D EIF3E EIF3I EIF4A2 EIF4ENIF1 EIF4G1 EIF4G2 EIF4H EIPR1 ELF1 ELK1 ELL2 ELOVL7 ELP1 ELP2 EMC1 EMC2 EML4 EMSY ENO3 ENOX2 ENPP2 ENTPD1 EP400 EPAS1 EPB41L3 EPS15 EPS15L1 ERBB2 ERC1 ERCC8 ERF ERGIC2 ERI3 ERLEC1 ERLIN1 ESRRA ESYT2 ETF1 ETFB ETFDH ETS2 EVC EVI5L EWSR1 EXD3 EXOC1 EXOC7 EXOSC9 EXTL1 F8 FABP5 FADS1 FAF1 FAM13B FAM162A FAM178B FAM204A FAM3A FAM3C FAM53B FAN1 FAP FAR1 FARSA FAU FBLN1 FBLN2 FBLN5 FBP2 FBXL12 FBXL3 FBXL5 FBXO3 FBXO7 FBXW4 FCGRT FDX2 FERRY3 FHIP2A FHOD1 FIBP FIP1L1 FIS1 FKBP2 FKBP4 FKBP8 FLNC FMR1 FN1 FNBP1 FOLR2 FOXN3 FOXRED1 FRY FTSJ1 FUBP1 FUBP3 FUNDC2 FURIN FUS FXN FXR1 FXR2 FYCO1 FYN FYTTD1 G3BP2 G6PC3 GAB1 GABBR1 GADD45B GADD45G GALNT10 GALNT11 GANC GAPDH GAPVD1 GAS2L1 GAS6 GATAD2A GBP2 GCLC GDE1 GEMIN8 GFPT1 GGCX GGT5 GGTA1 GHR GKAP1 GLCE GLI4 GLMN GLRX3 GLT8D1 GLT8D2 GLUD1 GLYR1 GNAS GNB1L GNG10 GNL2 GNPDA2 GOLGA4 GOLGB1 GOLIM4 GOLPH3L GOSR1 GPAT4 GPD1 GPM6B GPN3 GPR137 GPR34 GPX8 GRAMD1A GRIP2 GRK4 GRSF1 GSE1 GSK3B GSTZ1 GTF2A2 GTF3A GTPBP1 GUCD1 GUF1 GYG1 GYS1 HADH HARS2 HAT1 HAUS2 HCFC1 HCFC1R1 HDAC6 HDDC2 HEATR5A HECTD1 HEMK1 HEXA HHATL HINFP HINT3 HIPK3 HMBS HMGCL HMGN3 HNMT HNRNPC HNRNPD HNRNPH1 HNRNPH3 HNRNPK HNRNPLL HNRNPM HNRNPR HOMER2 HP1BP3 HRC HSD17B14 HSD17B4 HSD17B8 HSDL1 HSDL2 HSF2 HSF2BP HSF4 HSPB8 HSPH1 HUWE1 HYAL2 HYCC1 HYOU1 IAH1 IFFO1 IFNGR1 IFT20 IFT25 IGF1 IGFBP7 IKBKG IL11RA IL17RC IL33 ILF3 IMMP1L IMMT INO80 INPP5B INPP5F INPPL1 INTS6L INVS IPO4 IQSEC1 IRF2 IRF9 ISCA1 ITGAV ITGB1 ITGB1BP1 ITGB4 ITIH4 ITM2B ITSN2 IVD JAG2 JAK2 JTB KANSL1L KAT2A KAT2B KAT5 KAT7 KATNIP KCNN3 KCNT1 KCTD20 KDM1A KDM2A KDM5B KDM5C KDM6A KDSR KGD4 KHK KHSRP KIAA0232 KIAA0513 KIAA1191 KIAA1217 KIAA1671 KIDINS220 KIF13B KIF1B KIF1C KIRREL1 KLF4 KLF6 KLHDC2 KLHDC3 KLHL29 KLHL40 KMT2A KMT2E KSR1 KTN1 KXD1 L2HGDH LACTB LAMB1 LAMP2 LAMTOR2 LAMTOR3 LANCL2 LARP4 LARP4B LAS1L LATS1 LAYN LDB3 LDLR LDLRAD4 LEMD2 LENG8 LGALS8 LGI4 LIN52 LIN54 LMBRD1 LMCD1 LMF1 LMF2 LMNA LONRF3 LPCAT4 LRCH3 LRRC14 LRRC2 LRRC28 LRRC36 LRRC41 LRRFIP2 LSG1 LSM1 LSM6 LTA4H LTBP2 LTO1 LUC7L3 LXN LYPLA2 LYRM1 LYSMD3 LZTR1 MACF1 MACROD1 MACROH2A1 MAF1 MAGED1 MAGED2 MAGIX MAMDC4 MAMSTR MAN2A2 MAN2B1 MAN2C1 MAP1LC3A MAP1LC3B MAP2K2 MAP2K7 MAP3K10 MAP3K3 MAP4 MAP4K2 MAPK9 MAPT MAST2 MAT2B MATN4 MAVS MAX MBD1 MBD2 MBIP MBNL1 MBNL2 MBTD1 MCAM MCM3AP MCOLN1 MCRIP2 MDC1 MDM4 MECOM MED12 MED16 MED25 MED31 MEDAG MEF2A MEF2C MEF2D MEMO1 MEOX1 MET METAP1D METAP2 METTL17 METTL21A METTL5 MFGE8 MFN2 MFSD11 MFSD8 MGLL MGRN1 MIB1 MIB2 MICOS10 MICOS13 MICU3 MIDN MIEN1 MIF4GD MINDY1 MINDY3 MINK1 MIOS MKNK1 MKRN1 MLF1 MLLT10 MLX MMADHC MMGT1 MMP14 MMP19 MOB1B MOCOS MON1A MON2 MORF4L1 MORF4L2 MOSPD1 MOSPD2 MPC2 MPDZ MPHOSPH8 MPV17L2 MRAS MRPL11 MRPL15 MRPL17 MRPL18 MRPL19 MRPL24 MRPL38 MRPL48 MRPL55 MRPL9 MRPS11 MRPS15 MRPS24 MSL1 MSMB MTCL1 MTDH MTF2 MTIF2 MTMR1 MTMR10 MTMR3 MTX2 MUS81 MUSK MVK MVP MYBPC1 MYH7 MYH7B MYL1 MYL11 MYL6 MYLK2 MYNN MYO9A MYOC MYOM1 MYOT MYOZ1 MYPN MYSM1 NAA10 NAA16 NAA50 NAALAD2 NAF1 NAGLU NAP1L1 NAPA NAPB NASP NAT9 NAXD NBN NBR1 NCALD NCAM1 NCKAP1 NCOA1 NCOA2 NCOA4 NCOA7 NCSTN NDRG3 NDUFA12 NDUFA5 NDUFA8 NDUFB3 NDUFB6 NDUFB9 NDUFC2 NDUFS3 NDUFV2 NECAP2 NELFCD NELFE NEURL1 NEXN NF1 NFAT5 NFATC1 NFATC2 NFE2L1 NFE2L2 NFKBIA NFKBIL1 NFYB NFYC NGLY1 NID2 NIT1 NKIRAS1 NKTR NMD3 NME2 NMI NMRK2 NNAT NOB1 NOC3L NOP58 NOSIP NOTCH4 NPR2 NPRL3 NR1D2 NR1H2 NR1H3 NR2C1 NR2F2 NR4A2 NRAP NRAS NRBF2 NRM NRP1 NSD1 NSDHL NSFL1C NSMAF NSRP1 NSUN2 NTHL1 NUDT13 NUDT2 NUDT22 NUDT4 NUDT6 NUP85 NUP98 NVL NXPE3 NXT2 OBSL1 OCIAD1 OGA OGFOD3 OGT OLFM1 OLFML2A ORC4 ORMDL1 OSBPL11 OSBPL6 OSGEPL1 OSTC OSTF1 OXA1L OXCT1 P2RX6 P3H1 P3H2 P3H3 P4HA1 P4HA2 PABPC4 PACSIN2 PAIP1 PAIP2B PAK1 PALM PAM PAN2 PAN3 PAPOLA PARD3 PARK7 PARP11 PARP3 PARP6 PARVB PBDC1 PBX1 PBX3 PCBP2 PCED1A PCK2 PCOLCE PCOLCE2 PCYOX1 PDCD4 PDCD5 PDE4DIP PDE7A PDHB PDHX PDIA5 PDK4 PDLIM3 PDLIM4 PDZD11 PDZD8 PEAR1 PEBP4 PECAM1 PEDS1 PEMT PER1 PEX11A PEX14 PEX19 PEX5 PFDN5 PFKFB1 PGF PGK1 PGLS PGM2L1 PHB2 PHC1 PHC3 PHF1 PHF14 PHF20 PHF20L1 PHKB PHKG1 PHLDB2 PHPT1 PHTF1 PHYH PI16 PI4KA PI4KB PIGH PIGU PIGX PIKFYVE PINX1 PIR PITPNB PITPNM2 PKD1 PKD2 PKIA PKM PKN1 PLA1A PLA2G12A PLAA PLAAT1 PLAAT3 PLAC8 PLAC9 PLBD2 PLCB4 PLCD1 PLD4 PLEKHG3 PLEKHH3 PLEKHJ1 PLEKHM2 PLOD2 PLPP1 PLS3 PLSCR4 PLXND1 PMS1 PNKP PNO1 PNPLA2 PNPLA4 POLDIP3 POLG POLH POLR1A POLR2I POLR2M POLR3F PON2 POSTN PPARD PPFIBP1 PPHLN1 PPP1R12A PPP1R12C PPP1R14A PPP1R14C PPP1R18 PPP1R1B PPP1R3F PPP1R8 PPP2CB PPP2R1B PPP2R5A PPP2R5C PPP3CB PPP6R1 PPP6R2 PPRC1 PPT2 PRDX2 PRDX6 PREB PREP PRKAA1 PRKAA2 PRKAB2 PRKAG1 PRKAG3 PRKG1 PRKRA PRMT5 PRMT9 PRPF18 PRR14L PRRC2A PRRC2B PRRC2C PRXL2B PSAP PSMA3 PSMA5 PSMA6 PSMB1 PSMB6 PSMB7 PSMC2 PSMD11 PSMD2 PSMD4 PSPH PSTPIP2 PTBP1 PTCD2 PTCD3 PTDSS1 PTEN PTOV1 PTP4A2 PTPA PTPN13 PTPN2 PTPN21 PTPN3 PTPN4 PTPRG PTS PTTG1IP PUM2 PUS1 PVALB PWP1 PWWP3B PXDC1 PYGM QSER1 QTGAL R3HDM1 RAB22A RAB23 RAB27A RAB28 RAB2B RAB9A RABAC1 RABEP1 RABGAP1 RABGEF1 RABGGTB RACK1 RAD23A RAD23B RAD9B RALY RANBP9 RANGRF RAPGEF1 RASAL2 RASSF1 RBBP6 RBBP7 RBFA RBFOX2 RBM10 RBM26 RBM33 RBM39 RBM5 RBM6 RBMS2 RBMX RBPJ RCAN1 RCOR3 RECQL RESF1 RET RETREG1 RETSAT REX1BD RFESD RFX1 RFXANK RFXAP RGS5 RHEB RHOBTB3 RHOQ RIC8B RING1 RIOK2 RIOK3 RIPK1 RLF RLIG1 RMDN1 RMP64 RNASEH2C RND2 RNF10 RNF111 RNF121 RNF13 RNF130 RNF14 RNF149 RNF150 RNF167 RNF19A RNF214 RNF5 RNF8 RNPEPL1 ROBO4 RPF2 RPL13A RPL26 RPL30 RPL35A RPL5 RPL6 RPL9 RPP14 RPRD1B RPS16 RPS17 RPS2 RPS20 RPS27A RPS28 RPS3A RPS6KA3 RPS6KB2 RPS6KC1 RPS9 RPUSD1 RPUSD3 RRAS RRP8 RRP9 RTF2 RUFY2 RUSC2 RWDD1 RXRB RYR1 S100A10 S100A14 S100A16 SAMD4A SAP30BP SAR1B SARAF SARNP SAT1 SBF1 SBNO1 SCAMP2 SCARA5 SCARB1 SCN4A SCYL1 SDC4 SDCBP SDHB SDK1 SDR39U1 SEC11C SEC22C SEC24A SEC24B SEC31A SEC61A2 SEC62 SECISBP2L SEL1L3 SELENOK SELENOO SEMA3F SEMA3G SEMA4D SEMA6D SENP6 SEPTIN4 SEPTIN5 SEPTIN6 SETD7 SETD9 SETX SF1 SFSWAP SGMS2 SGPP1 SH2B2 SH3BGR SH3BP5 SH3BP5L SH3KBP1 SHARPIN SHC1 SIDT2 SIK3 SIKE1 SIN3B SIRT4 SLC12A2 SLC15A4 SLC16A7 SLC19A1 SLC19A2 SLC22A23 SLC25A17 SLC25A20 SLC25A28 SLC25A34 SLC25A38 SLC25A45 SLC27A3 SLC29A1 SLC2A8 SLC30A9 SLC33A2 SLC35A2 SLC35B3 SLC37A4 SLC38A10 SLC38A3 SLC38A4 SLC39A13 SLC43A2 SLC4A7 SLC50A1 SLC68A1 SLC75A1 SLC7A10 SLC7A7 SLC8A3 SLC9A6 SLC9A8 SLPI SMAD4 SMAD7 SMAP1 SMARCA2 SMARCA4 SMARCD1 SMG7 SMIM11 SMIM8 SMN1 SMPD2 SMPD4 SMPDL3A SMPX SMTN SMTNL2 SMYD2 SMYD5 SNAP29 SNAPC3 SNAPIN SNED1 SNF8 SNRPA1 SNRPE SNTA1 SNU13 SNUPN SNX11 SNX14 SNX17 SNX25 SNX27 SOCS7 SORBS2 SORBS3 SOS2 SPARCL1 SPAST SPATA24 SPATS2L SPEG SPHK1 SPI1 SPRYD7 SPTAN1 SQSTM1 SRCIN1 SRD5A3 SREK1IP1 SRP9 SRPK1 SRPK2 SRRM2 SRRT SRSF10 SRSF7 SS18 SSBP2 SSH1 SSH2 ST3GAL4 ST6GALNAC2 STAC3 STAG2 STK16 STK38 STMN1 STRBP STT3B STUB1 STX16 STX2 SUCLA2 SUCLG1 SUMF1 SVIL SWI5 SYAP1 SYMPK SYN1 SYNE2 SYNPO2L SYNRG SYTL2 TACC2 TAF1A TAF2 TAF9B TAGLN TAMALIN TAMM41 TANGO2 TARS2 TASOR2 TBC1D10B TBC1D15 TBC1D7 TBC1D9B TBCB TBCCD1 TCEAL1 TCEANC2 TCF4 TCF7L2 TCTN1 TDP2 TDRD7 TEAD3 TEAD4 TECRL TEK TENT2 TERF1 TESC TFB1M TFE3 TFEB TFRC TGDS TGFBR1 THAP5 THAP7 THNSL2 THOC2 THOC7 THRA THRB THSD1 TIMM17B TIMM9 TIMP4 TJP2 TLE4 TLK1 TLK2 TLR2 TM2D3 TM6SF1 TM7SF2 TMBIM6 TMEM106A TMEM126B TMEM129 TMEM134 TMEM141 TMEM143 TMEM161B TMEM168 TMEM182 TMEM184A TMEM204 TMEM205 TMEM214 TMEM245 TMEM248 TMEM33 TMEM38A TMEM50A TMEM63B TMF1 TMOD4 TMSB4X TMTC3 TNFRSF11A TNFRSF12A TNFRSF1A TNIP1 TNK2 TNNC1 TNNI1 TNNT1 TNPO1 TNXB TOMM40L TOP2B TOPORS TOR1B TOX4 TP53INP2 TPD52 TPM3 TPPP3 TRAPPC1 TRAPPC11 TRAPPC13 TRAPPC4 TRAPPC6B TRAPPC9 TRDN TRIM65 TRIP6 TRMT2A TRMT5 TRNAU1AP TRPM7 TRPT1 TRRAP TSC2 TSC22D2 TSEN15 TSG101 TSN TSPAN17 TSTD2 TTBK2 TTC17 TTC28 TTC31 TTC32 TTC9 TTYH2 TUT4 TXLNB TXN2 TXNDC15 TXNDC17 TXNIP TXNRD2 TXNRD3 TYK2 U2AF1 U2SURP UACA UAP1 UBA1 UBA2 UBA3 UBA6 UBA7 UBAC2 UBALD2 UBE2D4 UBE2J1 UBE2K UBE2L3 UBE2L6 UBE2Q2 UBE2V1 UBE2W UBE3A UBE3C UBFD1 UBL4A UBLCP1 UBP1 UBQLN1 UBQLN4 UBR1 UCHL5 UCK1 UFC1 ULK1 ULK3 UNC45B URM1 UROD UROS USF2 USO1 USP11 USP16 USP2 USP24 USP25 USP28 USP30 USP37 USP4 USP45 USP5 USP53 USP7 USP9X UTP18 UXS1 UXT VAMP4 VAPB VARS2 VCAN VCF1 VEGFA VGLL3 VIM VLDLR VPS26A VPS26C VPS29 VPS36 VRK2 WAC WAPL WBP1 WBP2 WDFY3 WDR13 WDR18 WDR20 WDR45 WDR7 WDR82 WDTC1 WHR1 WIPI2 WNK1 WRAP73 WSB2 WWP1 XAB2 XIRP2 XPNPEP1 XPO4 XPO6 XPOT XRCC1 XRN1 YAP1 YBX3 YEATS2 YIF1B YIPF1 YIPF2 YIPF7 YJU2B YME1L1 ZBTB11 ZBTB44 ZBTB47 ZC2HC1A ZC3H11A ZC3H4 ZC3H7A ZC3H8 ZC3HAV1 ZCCHC10 ZCCHC14 ZDHHC1 ZDHHC2 ZDHHC3 ZDHHC9 ZEB1 ZFAND2A ZFAND2B ZFAND6 ZFP2 ZFR ZFY ZFYVE27 ZMYM2 ZMYM4 ZNF106 ZNF217 ZNF280D ZNF362 ZNF384 ZNF385B ZNF408 ZNF451 ZNF511 ZNF558 ZNF7 ZNF75D ZRANB1 ZSWIM4 ZXDC
